Paper: PMC7154134
Gene lists read by software from the paper's tables and supplementary files (Rummagene). Names were converted to human gene symbols, whatever the organism studied; row order is not kept.

Column: Table_7.XLSX-LINC01600_cor-Unnamed_1
Caption: and P < 0.05, a total of 558 PCGs co-expressed with LINC01600 were screened (**Supplementary Table 7**)  Click here for additional data file
Genes (553): AASDH, ABCB10, ABCD1, ACHE, ACKR5, ADCK5, ADGRF1, ADM, ADPRH, AGO2, AGPAT3, AIF1L, AIFM1, AIFM2, AIRIM, AKT2, ALDH16A1, ALK, ALKAL1, ALX4, ANKRD13D, ANXA11, ANXA3, APBB1, APOD, APOH, ARFGEF1, ARHGAP39, ARL15, ARL5B, ARMC1, ARMCX1, ASH2L, ATF3, ATP6V1H, ATPSCKMT, AZIN1, BAAT, BAG3, BCDIN3D, BHLHE40, BHLHE41, BIN1, BLM, BOP1, BORA, BPNT2, BRCA1, BRF2, BRI3BP, BRINP1, C11orf52, C3orf52, C4orf46, C5orf22, C8orf33, C9orf40, CAD, CALCB, CALCOCO1, CCDC121, CCDC184, CCDC77, CCDC89, CCDC90B, CCNE2, CCT5, CCT7, CD59, CD8B2, CDC37L1, CDC42EP1, CDCP1, CDHR5, CDKN1A, CEP126, CERT1, CFAP68, CHCHD7, CHD1L, CHIC1, CHMP4C, CIMAP1C, CIMAP3, CIROZ, CKAP2, CLDN1, CLDN14, CLK1, CNTN5, CNTNAP3, COA7, COPS5, COPS7B, COQ10B, CREB5, CSDC2, CSE1L, CSPP1, CYC1, CYRIB, DACT2, DAP, DAPK2, DCAF13, DCLRE1B, DDAH2, DDX18, DDX47, DKC1, DNAAF5, DNAJC1, DNAJC21, DNMT1, DNTTIP2, DOCK6, DPPA5, DRC3, DRG2, DROSHA, DSC3, DTX3, DUSP1, DUSP23, E2F5, EBAG9, EIF2B3, EIF5, ELF3, EMC2, EMP2, ENOX2, ENTR1, ENY2, EPRS1, EPS15L1, ERAP2, ETV6, EVX1, EXOSC2, EXT1, EYS, F2RL2, FAAH2, FAAP100, FAM120C, FAM171A1, FAM3D, FASN, FASTKD3, FBXO4, FBXO5, FBXW8, FCF1, FCRL1, FECH, FGFBP1, FH, FKBP1B, FMOD, FOXD4L1, FOXP1, FSAF1, FST, FZD6, G3BP1, GATD3, GCN1, GEMIN5, GEMIN8, GGH, GLE1, GLI4, GNB3, GOLGA1, GP1BA, GPAA1, GREM2, GRINA, GSS, GSTT2B, HACD1, HEATR3, HES1, HFE, HGH1, HGSNAT, HHIP, HKDC1, HMGN3, HNF1A, HNF1B, HNRNPM, HOXC13, HPS5, HUWE1, IARS1, ICE1, ID2, IFRD1, IGFBP6, IGFL4, IHH, IL12RB2, IL13RA2, IL20, ILF2, IMPA1, IQANK1, IRAK1, IRAK4, ITGA3, ITPRIP, JADE3, JHY, JUNB, JUND, KCNK6, KDM1B, KIAA1217, KICS2, KIN, KLB, KLF6, KLHDC10, KLHL1, KRTAP26-1, LACTB2, LANCL3, LDAF1, LDHB, LDOC1, LGALS16, LINGO3, LIPJ, LIPT2, LMBRD2, LOXL4, LRATD2, LRRCC1, LRRFIP1, LYPLA1, MAFF, MAST2, MCM4, MCMDC2, MCOLN3, MCTS2, ME3, METRNL, MFSD6L, MICAL2, MINDY3, MOB2, MOCOS, MOCS3, MRM2, MRPL15, MRPS30, MSANTD1, MSH6, MTDH, MTERF3, MTFR1, MTHFD1L, MTMR12, MTRR, MUC3A, MVP, MYO10, MYO15A, MYO1B, NADK2, NADSYN1, NAGA, NAP1L2, NBN, NCOA2, NCOA5, NDC1, NEFH, NEK6, NFXL1, NIBAN3, NMT2, NOL9, NOP14, NOP56, NPTXR, NR4A1, NR4A2, NRBF2, NSA2, NSMAF, NSUN2, NSUN6, NTF3, NTS, NUDCD1, NUP133, NUP155, NUP160, NUP37, NVL, NXNL2, OAF, OPN3, OPTN, OSBPL7, OTOGL, OTUD6B, P3H3, PAG1, PAQR3, PARS2, PBX4, PCDHB15, PCNA, PDE8B, PDLIM3, PECR, PEX2, PGBD2, PGPEP1, PHETA2, PHF20L1, PIGF, PIM1, PIM3, PLA2R1, PLP2, PMFBP1, PNRC1, POFUT1, POFUT4, POGLUT3, POLA1, POLD1, POLR1A, POLR1B, POLR3C, PON1, POP1, POTEC, PPP1R1B, PPP2R2C, PPP3CB, PRCP, PRDX1, PRIM1, PRKDC, PROM1, PRPF18, PRR18, PRR19, PRSS22, PRUNE2, PSMC3IP, PTDSS1, PTGS2, PTHLH, PTPN20, PTPRN2, PUF60, PWP2, RAB11FIP4, RAB2A, RABEPK, RAD21, RAD50, RAD9B, RASD2, RB1CC1, RBBP7, REXO1, RGS20, RILPL2, RMDN1, RNF144B, RNF227, RPAP3, RRAGD, RRS1, RUFY2, RXYLT1, SAMD8, SAXO6, SCD5, SCN1A, SCRIB, SCRN1, SCRN2, SDHD, SERPINA11, SERPINB2, SETDB1, SF3A3, SFTPD, SH3BP5L, SHBG, SKP2, SLC10A5, SLC12A4, SLC16A11, SLC25A32, SLC26A5, SLC30A8, SLC35D2, SLC9C1, SLX4, SMAGP, SMARCC1, SMC1A, SMC6, SMIM3, SMIM30, SMIM32, SMYD5, SNAP47, SNRPA, SNX16, SOD3, SORBS2, SPATC1, SPDL1, SPEF2, SPIN2B, SPSB2, SQOR, SSBP2, ST7, STAM, STAU2, STEEP1, SYT17, TARS1, TAS2R31, TATDN1, TCEA1, TCEAL3, TCEANC, TDP1, TENT4A, TERF1, TEX261, TFEB, TFF1, TGM4, TGS1, THAP1, THEM6, TIGD5, TIMP4, TLE5, TM4SF1, TMEM243, TMEM267, TMEM31, TMEM67, TMEM68, TMOD1, TNFSF10, TONSL, TOP1MT, TP53I3, TRAM1, TRAPPC9, TRIM27, TRIM28, TRIM65, TRIO, TSLP, TTC27, TTC39C, TTPAL, TUBA1B, TVP23C, TXLNG, UBA1, UBR5, UBXN2B, UNC119B, UNG, USP22, USP24, UTP23, UTP25, VANGL2, VCPIP1, VCPKMT, VIRMA, VMP1, VSIG2, VSIG8, WDCP, WDFY1, WDR41, WDR43, WDR70, XG, YBX1, ZBTB18, ZBTB33, ZBTB35, ZBTB45, ZBTB6, ZC3H10, ZC3H3, ZC3H4, ZFAND1, ZFAT, ZFHX2, ZFP36, ZFP41, ZFP64, ZFP69B, ZFP82, ZMYM5, ZNF124, ZNF2, ZNF222, ZNF223, ZNF225, ZNF234, ZNF251, ZNF277, ZNF280C, ZNF285, ZNF324B, ZNF383, ZNF394, ZNF41, ZNF461, ZNF470, ZNF487, ZNF497, ZNF507, ZNF517, ZNF526, ZNF566, ZNF585A, ZNF585B, ZNF622, ZNF623, ZNF669, ZNF696, ZNF7, ZNF780A, ZNF790, ZNF837, ZNHIT6, ZP1, ZSWIM3

Column: Table_6.XLSX-工作表1-Supplementary_Table_6_The_list_of_PCGs_for_the_darkred_module_PCG_protein-coding_gene
Caption: The list of PCGs for the darkred module (n = 48) was shown in **Supplementary Table 6**  Click here for additional data file
Genes (47): AMOTL2, ATF3, BHLHE40, BTG2, CCN1, CCNL1, CSRNP1, DDX3Y, DUSP1, DUSP2, DUSP5, EGR1, EGR2, EGR3, ELF3, EPHB6, FOS, FOSB, GADD45B, H3-3B, IER2, IER3, JUN, JUNB, JUND, KLF10, KLF2, KLF4, KLF6, MAFF, MIDN, MISP, NFKBIA, PDE4B, PPP1R15A, RAPGEF1, RASD1, RCN1, SELE, SLC15A2, SOCS3, SRSF7, TGIF1, TNFAIP3, UBC, WEE1, ZFP36
